Paper: PMC6599314
Source: Rummagene, which extracts columns of genes from supplementary tables. Genes are given as human symbols even where the study used another organism, and not in the table's order.

Column: 12935_2019_Article_884.nxml--Gene
Caption: and identified by the univariate Cox proportional hazards regression model (Additional file 2: Table S**3**)  Prognostic values for the six genes in 117 TNBC patients that make up the prognostic gene signatureHR (95% CI)SMR3BTMEM252PRB2SMCO1IVLCOL9A3
Genes (8): BUB1, CCNA2, CCNB2, CDC20, CENPA, CENPE, CENPF, TTK

Column: 12935_2019_Article_884.nxml--Gene_symbol
Genes (6): COL9A3, IVL, PRB2, SMCO1, SMR3B, TMEM252

Column: 12935_2019_884_MOESM1_ESM.xlsx-Sheet1-165down_overlapped
Caption: “EDGR” and “Volcano” packages in the R software to identify differentially expressed genes between **1**  Additional file 1: Table S1. Differential expressed mRNAs between 1109 breast cancer tissue samples and 113 normal tissue samples. Differential expressed mRNAs between 117 TNBC and 970 non-TNBC breast cancer samples. 590 up-regulated overlapped DEGs and 165 down-regulated overlapped DEGs
Genes (120): AADAC, ACACB, ACSM5, ACTN3, ADAM33, ADGRD2, ADH1B, ADIPOQ, ANGPT4, ANGPTL8, ANKRD29, APOB, AQP7, ART1, ASB15, ASB5, ATP1A2, AVPR2, BTNL9, C10orf71, C14orf180, C1QTNF7, CA4, CACNA1S, CAPN11, CASP12, CASQ1, CAVIN2, CCL14, CCL16, CD300LG, CD36, CES1, CFD, CIDEC, CKM, CLDN5, CMA1, CMYA5, CPA1, CSRP3, CYP1A1, DEFB132, EGR3, ELANE, FAM47E-STBD1, FBXO40, GDF10, GLDN, GLYAT, GPC3, GPD1, GPIHBP1, GSTM5, HBA1, HHATL, HJV, HRC, HSD17B13, HSPB7, ITIH2, KLHL40, KLHL41, LCN6, LEP, LHCGR, LIPE, LMOD2, LRRN3, LRRN4CL, MAB21L1, MAS1L, MLXIPL, MRAP, MS4A6E, MYF6, MYH1, MYH2, MYH7, MYL1, MYL2, MYL3, MYOC, MYOCD, MYOD1, MYOG, MYOZ2, NMRK2, NNAT, NPY2R, NRAP, NXNL1, OGN, PCK1, PDK4, PFKFB1, PLAAT5, PLAC9, PLIN1, PLIN4, PTH1R, RBFOX1, RXRG, SCN2B, SGCG, SLC14A2, SLC16A12, SLC22A12, SMCO1, TCAP, TCEAL6, TIMP4, TMEM132C, TMEM178A, TMEM252, TNNT3, TRARG1, URAD, XIRP2, ZBTB16

Column: 12935_2019_884_MOESM1_ESM.xlsx-Sheet1-590up_overlapped
Genes (370): A2ML1, ACAN, ACOD1, ACP7, ACTL8, ADAMDEC1, ALKAL1, ALPG, ALPP, AMER2, AMTN, ANLN, APOBEC3B, AQP12B, ARL14, ASPM, ATP2B3, AUNIP, AURKB, BARHL2, BARX1, BPIFB3, BUB1, C11orf86, C12orf56, C1orf105, C1orf94, C4orf51, CA9, CABP7, CACNA1B, CAMKV, CASP14, CBS, CBX2, CCDC198, CCKBR, CCL20, CCL7, CCNA2, CCNB2, CCNE1, CD1A, CDC20, CDC25A, CDC45, CDCA2, CDCA3, CDCA8, CDKN2A, CENPA, CENPE, CENPF, CENPI, CEP55, CFHR4, CHST6, CLDN6, CLEC6A, CLSPN, CNIH2, COL11A2, COL22A1, COL6A5, COL9A1, COL9A3, COX7B2, CSAG1, CSAG2, CSAG3, CT45A1, CT45A10, CT83, CTAG2, CXCL10, CXCL11, CYP2F1, CYP2W1, DCAF8L1, DEFB4A, DEPDC1, DEPDC1B, DIAPH3, DKK1, DLGAP5, DLL3, DLX5, DLX6, DMBT1, DMRT1, DMRTA2, DPPA2, DPYSL5, E2F2, ECEL1, ELAVL2, ELAVL3, EN1, ERVV-2, ESX1, ETV7, EXO1, EZH2, FABP6, FADS6, FAM163B, FBN2, FCAMR, FDCSP, FEZF1, FGF21, FOXD1, FOXD3, FOXG1, FOXM1, FSD1, FTHL17, GABBR2, GABRA3, GABRA5, GAL, GBP5, GBX2, GCNT3, GINS4, GNG4, GPR158, GPR19, GTSE1, GTSF1, H2BC11, HAO1, HAPLN1, HASPIN, HCRTR2, HJURP, HORMAD1, HOXB9, HPDL, HTN1, HTR2C, HTR3A, IDO1, IGF2BP3, IGFBPL1, IGSF23, IL17C, IL21, IL36RN, INA, IQGAP3, ISL2, ISX, ITLN2, IVL, KCNG1, KCNJ10, KCNJ18, KCNJ4, KCNJ6, KCNK9, KIF14, KIF15, KIF18A, KIF18B, KIF1A, KIF20A, KIF2C, KIFC1, KIRREL2, KLHDC7B, KRT34, KRT38, KRT6A, KRT6C, KRT75, KRT77, KRT78, KRT81, KRT86, LAG3, LHX2, LHX3, LHX5, LIN28B, LPO, LYPD1, MAEL, MAGEA10, MAGEA12, MAGEA3, MAGEA4, MAGEA6, MAGEA9B, MAGEB1, MAGEB10, MAGEB6, MAST1, MCM10, MELK, MEX3A, MKI67, MKRN3, MLC1, MMP1, MMP12, MOG, MSLN, MT1H, MTFR2, MYBL1, MYBL2, MYT1L, NAA11, NCAN, NCAPG, NCAPH, NCCRP1, NDC80, NIPAL4, NKX2-3, NKX2-5, NKX6-3, NLRP7, NMU, NOTUM, NPBWR1, NPHS1, NPTX2, NT5DC4, NUF2, NXPH4, OLIG1, ONECUT2, OR1F1, ORC1, ORC6, ORM1, ORM2, OTOP1, OTX1, OTX2, PADI1, PADI3, PAGE2, PAX1, PCSK1N, PDCL2, PDX1, PGLYRP3, PGLYRP4, PIMREG, PLA2G2F, PLK1, PNMA5, POU4F1, PRB1, PRB2, PRB4, PRDM13, PRDM14, PRM1, PROKR2, PRR27, PRSS33, PRSS41, PSAPL1, PSORS1C2, RAD51AP1, RAD54L, RAET1L, RAX, RCOR2, REG1A, RHCG, RLBP1, RNASE10, RPTN, RTL1, RTP3, RUMY1, RUMY2, RUMY3, RUMY4, S100A2, S100A8, S100A9, SACK1D, SALL3, SBSN, SCRT2, SCUBE3, SEMG1, SEMG2, SERPINB11, SERPINB3, SERPINB4, SERPINB7, SGO1, SHISA8, SIX3, SKA1, SKA3, SLC15A1, SLC18A3, SLC1A6, SLC7A5, SLCO1B3, SLURP1, SMC1B, SMIM45, SMR3A, SMR3B, SOHLH1, SOX11, SP8, SPIB, SPRR1B, SPRR2D, SPRR2E, SPRR4, SRD5A2, STATH, STIL, STRA8, TBC1D21, TBR1, TCHHL1, TERT, TEX15, TEX55, TICRR, TLX1, TLX3, TMEM132E, TMEM171, TNFRSF9, TNIP3, TPX2, TRIM15, TRIM43, TRIM67, TRIML2, TRIP13, TRPM8, TTK, TUBB3, TUBB4A, TYMS, UCMA, UGT1A10, UGT1A6, ULBP1, UNC80, UNC93A, UTS2, VAX1, VCX2, VRTN, XAGE2, XAGE5, ZBED2, ZFP42, ZIC1, ZIC5, ZNF280A, ZNF560, ZNF679, ZNF695, ZP4

Column: 12935_2019_884_MOESM1_ESM.xlsx-Sheet1-N_T-down
Genes (734): AADAC, AADACL3, ABCA10, ABCA6, ABCA8, ABCA9, ABCB5, ABCC9, ABCD2, ABI3BP, ABRA, ACACB, ACADL, ACKR1, ACKR5, ACSL1, ACSM5, ACTA1, ACTC1, ACTN2, ACTN3, ACVR1C, ADAM33, ADAMTS1, ADAMTS5, ADCYAP1R1, ADGRD1, ADGRD2, ADGRG4, ADGRL3, ADH1A, ADH1B, ADH1C, ADH4, ADIPOQ, ADRA1A, ADRB2, ADRB3, AGBL1, AGMO, AK5, AKAP12, AKAP19, AKAP6, AKR1C1, AKR1C2, AKR1C3, ALAS2, ALDH1A1, ALDH1A2, ALDH1L1, ALDH2, ALPK3, ALX4, AMPD1, ANGPT1, ANGPT4, ANGPTL1, ANGPTL5, ANGPTL7, ANGPTL8, ANK2, ANKRD1, ANKRD2, ANKRD29, ANKRD53, ANXA1, AOC2, AOC3, AOX1, APCDD1, APOB, APOBEC2, APOLD1, AQP1, AQP4, AQP7, ARHGAP20, ART1, ASB10, ASB11, ASB12, ASB15, ASB4, ASB5, ASPA, ASPNAT, ATF3, ATOH8, ATP1A2, ATP1B4, ATP2A1, AVPR2, B3GALT1, BHMT2, BMP2, BMP3, BMPER, BMX, BTNL9, C10orf71, C10orf90, C11orf87, C14orf180, C1QTNF7, C1QTNF9, C2CD4B, C6, C8orf88, CA3, CA4, CABP1, CACHD1, CACNA1S, CACNG2, CADM3, CALB2, CAMK2A, CAPN11, CAPN3, CAPZA3, CASP12, CASQ1, CASQ2, CAV1, CAV2, CAV3, CAVIN2, CAVIN4, CCDC141, CCDC178, CCDC3, CCDC69, CCL14, CCL16, CCL21, CCL24, CCL28, CD209, CD300LG, CD34, CD36, CDH12, CDH20, CDKN1C, CDO1, CEBPA, CES1, CETP, CFD, CFL2, CHL1, CHRDL1, CHRND, CHST9, CIDEA, CIDEC, CIMAP1C, CKM, CKMT2, CLCA4, CLCN1, CLDN11, CLDN19, CLDN5, CLDN8, CLEC3B, CLEC4G, CLIC5, CLMP, CLXN, CMA1, CMYA5, CNKSR2, CNN1, CNTFR, CNTNAP3, CNTNAP3B, COL17A1, COL25A1, COL6A6, CORO2B, COX6A2, COX7A1, CPA1, CPA2, CPED1, CPM, CRB2, CREB5, CRHBP, CRYAB, CSF3, CSRNP3, CSRP3, CTNNA3, CX3CL1, CXCL2, CYP1A1, CYP1A2, CYP26B1, DACT2, DBX2, DCT, DDR2, DEFB132, DENND2A, DEPP1, DES, DGAT2, DHRS7C, DIPK2B, DLGAP2, DMD, DMGDH, DMRT2, DNASE1L3, DOCK11, DPP6, DPT, DSC1, DST, DTX1, DUSP26, DUSP29, EBF1, EBF2, EBF3, ECM2, ECRG4, EDN3, EDNRB, EGR1, EGR2, EGR3, ELANE, ENAM, ENO3, ENPP2, ENTREP1, EPB42, EPHB1, ERICH4, ESR2, F10, FABP4, FABP9, FAM107A, FAM110D, FAM13A, FAM13C, FAM149A, FAM162B, FAM180B, FAM228A, FAM47E-STBD1, FAM89A, FAT2, FBP2, FBXO40, FEZF2, FFAR3, FGF1, FGF2, FGFBP2, FHL1, FHL5, FITM1, FLNC, FMO2, FNDC5, FOS, FOSB, FREM1, FRMD1, FSD2, FXYD1, FZD4, G0S2, GABRE, GABRG1, GADL1, GALNT15, GALR1, GDA, GDF10, GFAP, GFRA2, GGTA1, GHR, GIPC2, GLDN, GLP2R, GLYAT, GMNC, GNAI1, GNAL, GNG11, GNG2, GOLGA8M, GPAM, GPBAR1, GPC3, GPD1, GPIHBP1, GPLD1, GPR146, GPR17, GPRASP1, GPX3, GRIA4, GRIN2B, GSN, GSTM5, GYG2, GYS2, HAS1, HAS3, HBA1, HBA2, HBB, HBG2, HCAR2, HCAR3, HEPACAM, HHATL, HIF3A, HJV, HLF, HMCN2, HOXA2, HOXA4, HOXA5, HOXA6, HPSE2, HRC, HS3ST4, HSD11B1, HSD17B13, HSPB2, HSPB3, HSPB6, HSPB7, HTR2A, IDI2, IGF1, IGFBP6, IGSF10, IL17B, IL33, IL6, INMT, INSYN2B, IQSEC3, IRX6, ISM1, ITGA7, ITIH2, ITIH5, ITLN1, ITM2A, ITPRIPL1, JAM2, JPH2, KCNA1, KCNA2, KCNA4, KCNA7, KCNB1, KCNE1, KCNIP2, KCNJ16, KCNMB1, KIAA0408, KIT, KL, KLB, KLF14, KLF15, KLF4, KLHL13, KLHL29, KLHL30, KLHL31, KLHL33, KLHL40, KLHL41, KY, LCN6, LDB2, LDB3, LEP, LEPR, LGALS12, LGI4, LHCGR, LHFPL6, LIFR, LILRB5, LIPE, LMOD1, LMOD2, LMOD3, LMX1A, LOC102723475, LPL, LRRC2, LRRC38, LRRC39, LRRC3B, LRRC70, LRRN3, LRRN4CL, LSMEM2, LVRN, LYVE1, MAB21L1, MAMDC2, MAOA, MAP1LC3C, MAS1L, MASP1, MATN2, MB, MCAM, MEDAG, MEOX1, MEOX2, METTL21C, MFAP4, MGLL, MICU3, MLIP, MLXIPL, MMD, MME, MMP27, MMRN1, MOCS1, MOGAT1, MRAP, MRAS, MRGPRX2, MRGPRX3, MRLN, MS4A6E, MSS51, MTARC1, MTCL3, MTURN, MUSTN1, MYADML2, MYBPC1, MYBPC2, MYBPH, MYF6, MYH1, MYH11, MYH2, MYH6, MYH7, MYL1, MYL11, MYL2, MYL3, MYLK, MYLK2, MYO18B, MYOC, MYOCD, MYOD1, MYOG, MYOM1, MYOM2, MYOM3, MYOT, MYOZ1, MYOZ2, MYPN, MYZAP, NAALAD2, NDRG2, NEB, NIPSNAP3B, NKAPL, NLGN1, NMRK2, NMUR1, NNAT, NOS1, NOTO, NPR1, NPY2R, NR3C2, NR4A3, NRAP, NRG1, NRG2, NRN1, NSG1, NT5C1A, NTF4, NTRK2, NWD2, NXNL1, OGN, OR10A3, OR2L13, OSTN, OTC, OVCH2, OXTR, P2RX6, P2RY12, PAK3, PAK5, PALM2AKAP2, PALMD, PAMR1, PAPPA2, PAQR9, PCK1, PCOLCE2, PDE11A, PDE1C, PDE2A, PDE3B, PDK4, PDLIM3, PDZD2, PENK, PER1, PF4, PFKFB1, PGA5, PGAP4, PGM5, PHYHIP, PI16, PID1, PIGR, PIK3C2G, PKD1L2, PKHD1L1, PLAAT5, PLAC9, PLCXD3, PLCZ1, PLIN1, PLIN4, PLN, PLPPR1, PLSCR4, PLXNA4, PPARG, PPBP, PPDPFL, PPP1R12B, PPP1R14A, PPP1R1A, PPP1R27, PPP1R3A, PRELP, PREX2, PRG4, PRKAR2B, PROX1, PRRG3, PRRT4, PTGFR, PTH1R, PTN, PYGM, RBFOX1, RBMS3, RBP4, RBP7, RDH5, RELN, RERGL, RGS6, RGS7BP, RHOXF1, RNASE7, RNF150, RNF186, RPE65, RPL3L, RSPO3, RXRG, RYR1, RYR3, S100B, SAA1, SAA2, SAA2-SAA4, SAMD5, SCARA5, SCGB1A1, SCN11A, SCN2A, SCN2B, SCN3A, SCN3B, SCN4A, SCN4B, SCN5A, SCN9A, SCTR, SEL1L2, SEMA3D, SEMA3G, SERTM1, SFRP1, SFTPB, SGCA, SGCG, SGCZ, SGK2, SHE, SHOX, SIK2, SLC14A2, SLC16A12, SLC16A7, SLC17A7, SLC19A3, SLC22A12, SLC22A3, SLC25A34, SLC27A6, SLC29A4, SLC2A4, SLC36A2, SLC4A1, SLC7A10, SLC7A14, SLC7A3, SLC8A3, SLCO1A2, SLIT3, SLN, SMCO1, SMIM10L2A, SMPX, SMTNL1, SMYD1, SOD3, SORBS1, SOX17, SPHKAP, SPMIP8, SPRR2F, SPRY2, SPTB, SPX, SRL, SRPX, STAB2, STARD9, STON1-GTF2A1L, STX11, SULT1C3, SVEP1, SYN2, SYNE3, SYNM, SYNPO2, SYPL2, TACR1, TBX15, TCAP, TCEAL5, TCEAL6, TCEAL7, TECRL, TEX26, TF, TGFBR2, TGFBR3, THRSP, TIMP4, TMC2, TMEFF2, TMEM100, TMEM132C, TMEM178A, TMEM220, TMEM252, TMEM255A, TMEM37, TMOD1, TMTC1, TNMD, TNNC1, TNNC2, TNNI1, TNNI2, TNNT3, TNS1, TNXB, TP53AIP1, TP63, TPPP2, TRARG1, TRDN, TRHDE, TRIM54, TRIM63, TRPM1, TRPM3, TSHZ2, TSLP, TSPAN7, TTN, TWIST2, TYRO3, UGT2B28, UNC45B, URAD, USP44, UTS2B, VEGFD, VGLL2, VIT, VWF, WASF3, WDR86, XIRP1, XIRP2, XPNPEP2, YIPF7, ZBTB16, ZFP36

Column: 12935_2019_884_MOESM1_ESM.xlsx-Sheet1-TNBC_NTNBC-UP
Genes (891): A2ML1, ABRACL, ACADL, ACAN, ACE2, ACOD1, ACP7, ACRV1, ACSL6, ACSM3, ACTA1, ACTG2, ACTL8, ADAD2, ADAMDEC1, ADAMTS3, ADGRG3, ADGRL3, ADRA2B, AIM2, AKAP19, AKR1C2, ALDH1A3, ALK, ALKAL1, ALKAL2, ALPG, ALPP, ALX3, ALX4, AMER2, AMTN, ANGPT1, ANGPTL4, ANGPTL7, ANKRD1, ANKRD33B, ANKRD35, ANLN, ANTXRL, ANXA1, ANXA3, APBA1, APBA2, APCDD1L, APOBEC3B, AQP12B, AQP4, ARHGEF4, ARL14, ARL9, ART3, ASB12, ASNS, ASPM, ATCAY, ATP13A5, ATP2B3, ATP4B, AUNIP, AURKB, AVPR1B, AWAT1, B4GALNT1, BAIAP2L2, BARHL2, BARX1, BATF2, BBOX1, BCL2A1, BECN2, BMP2, BMP6, BOC, BPIFB3, BRINP1, BUB1, C10orf90, C11orf86, C11orf87, C12orf56, C19orf84, C1QL4, C1orf105, C1orf94, C22orf23, C4orf51, C5orf46, CA3, CA9, CABP7, CACNA1B, CACNG2, CADM3, CALB2, CALCA, CALCB, CAMKV, CAPZA3, CARD18, CASP14, CAVIN4, CBS, CBX2, CCDC150, CCDC166, CCDC198, CCDC82, CCKBR, CCL13, CCL20, CCL25, CCL5, CCL7, CCNA2, CCNB2, CCNE1, CD1A, CD207, CDC20, CDC25A, CDC45, CDC7, CDCA2, CDCA3, CDCA7, CDCA8, CDH12, CDH19, CDKN2A, CDX2, CEL, CENPA, CENPE, CENPF, CENPI, CENPN, CENPW, CEP55, CFHR1, CFHR4, CHAC1, CHEK1, CHRDL2, CHRNA5, CHRND, CHST3, CHST6, CHST9, CIB4, CIMIP2C, CLDN6, CLEC4M, CLEC6A, CLEC7A, CLSPN, CMTM5, CNGA1, CNIH2, CNKSR2, CNPY1, CNTNAP3, COCH, COL11A2, COL22A1, COL26A1, COL4A3, COL6A5, COL9A1, COL9A3, COLGALT2, COX7B2, CPA2, CPA4, CPNE8, CR1L, CR2, CRABP1, CRIPTO, CRYAB, CSAG1, CSAG2, CSAG3, CT45A1, CT45A10, CT83, CTAG2, CTPS1, CWH43, CX3CL1, CXCL10, CXCL11, CXCL3, CYP2F1, CYP2W1, CYP39A1, CYYR1, DAND5, DAZL, DCAF8L1, DCT, DDN, DEFB4A, DEPDC1, DEPDC1B, DEPDC7, DEUP1, DGAT2, DIAPH3, DKK1, DKK4, DLGAP5, DLL3, DLX5, DLX6, DMBT1, DMD, DMRT1, DMRT3, DMRTA2, DNAH11, DNMT3B, DPF3, DPP10, DPP6, DPPA2, DPYSL5, DRAXIN, DRGX, DUSP9, E2F2, E2F3, ECEL1, EDAR, EDN3, EGFR, ELAVL2, ELAVL3, ELF5, ELOA2, ELOVL3, EMILIN3, EN1, EN2, ENPP6, EPCIP, EPGN, EPHB1, EPHX3, EQTN, ERFE, ERN2, ERVV-2, ESX1, ETV3L, ETV7, EXO1, EZH2, F5, FABP6, FABP7, FADS6, FAM107A, FAM124A, FAM131C, FAM133A, FAM163B, FAM181A, FAM3D, FANCA, FANCD2OS, FBN2, FBN3, FCAMR, FDCSP, FEZF1, FEZF2, FGF21, FGFBP2, FIGLA, FIGN, FMO2, FOXA2, FOXD1, FOXD3, FOXE3, FOXG1, FOXI3, FOXM1, FRMD3, FRMPD4, FSD1, FSD2, FTCD, FTHL17, FUT3, FUT5, FZD7, GABBR2, GABRA3, GABRA4, GABRA5, GABRE, GAL, GALNT14, GALR1, GALR2, GAPDHS, GBP5, GBX2, GCNT3, GFI1B, GGH, GHRHR, GINS4, GJB3, GJB6, GLB1L3, GLP2R, GLT1D1, GLYATL2, GNAT1, GNG4, GPAT3, GPC2, GPM6B, GPR158, GPR19, GPR84, GPRC5B, GPSM2, GRHL3, GRIN2B, GRK1, GSDMC, GTSE1, GTSF1, GZMB, H2BC11, HAO1, HAPLN1, HAS3, HASPIN, HBQ1, HCRTR2, HEPHL1, HIF3A, HJURP, HLA-G, HMGA1, HMSD, HORMAD1, HORMAD2, HOXA11, HOXB9, HOXD12, HOXD13, HPDL, HS3ST4, HTN1, HTR2A, HTR2C, HTR3A, HTR6, ICOS, ID4, IDO1, IFNG, IFNL4, IGF2BP3, IGFBPL1, IGSF23, IL12RB2, IL17B, IL17C, IL1R2, IL21, IL31RA, IL34, IL36G, IL36RN, IL37, INA, INAVA, INSL6, INTS6L, IQGAP3, IRX1, IRX6, ISL2, ISX, ITLN2, IVL, IZUMO2, JPH2, KBTBD12, KCNA2, KCNB1, KCNG1, KCNH8, KCNIP1, KCNJ10, KCNJ18, KCNJ2, KCNJ4, KCNJ6, KCNK5, KCNK9, KCNMB2, KCNS1, KCNV1, KCTD14, KDM4E, KIF14, KIF15, KIF18A, KIF18B, KIF1A, KIF20A, KIF2C, KIFC1, KIR2DL4, KIRREL2, KIT, KLF14, KLHDC7B, KLRG2, KRT14, KRT16, KRT17, KRT34, KRT38, KRT4, KRT5, KRT6A, KRT6C, KRT74, KRT75, KRT77, KRT78, KRT79, KRT81, KRT86, LAD1, LAG3, LAMB3, LAMC2, LAMP3, LBP, LCN2, LCT, LCTL, LEMD1, LGR6, LGSN, LHX2, LHX3, LHX5, LIN28B, LIPJ, LOXL4, LPO, LRP8, LRRC34, LRRC74A, LYPD1, LYZ, LYZL1, MAEL, MAGEA10, MAGEA12, MAGEA3, MAGEA4, MAGEA6, MAGEA9B, MAGEB1, MAGEB10, MAGEB4, MAGEB6, MAJIN, MAML2, MAP7D2, MAP7D3, MARCO, MAST1, MCEMP1, MCM10, MDGA2, MELK, MET, METTL21C, MEX3A, MGAM2, MGAT3, MID1, MKI67, MKRN3, MLC1, MLIP, MMP1, MMP12, MOB3B, MOG, MOGAT1, MOXD1, MRAS, MRGPRX3, MSLN, MT1H, MTFR2, MUC15, MUC7, MYBL1, MYBL2, MYBPC2, MYEOV, MYO1H, MYT1L, NAA11, NCAM1, NCAN, NCAPG, NCAPH, NCCRP1, NCOA7, NDC80, NDRG2, NFE2L3, NFIB, NIPAL4, NKAIN2, NKX1-2, NKX2-3, NKX2-5, NKX6-3, NLRP7, NMT2, NMU, NOL4, NOS1, NOTUM, NPBWR1, NPHS1, NPR3, NPSR1, NPTX2, NPY4R, NRG2, NRN1, NSG1, NT5DC4, NUF2, NWD2, NXPH4, ODAM, ODAPH, OGDHL, OLIG1, ONECUT2, OPRK1, OR1F1, OR2I1, OR7A5, OR7C1, ORC1, ORC6, ORM1, ORM2, OSR1, OSTN, OTOP1, OTOS, OTX1, OTX2, OXGR1, PADI1, PADI3, PAGE2, PAGE4, PAK3, PAX1, PAX3, PCARE, PCBP3, PCDH8, PCOLCE2, PCP4, PCSK1N, PCSK9, PDCL2, PDE1C, PDIA2, PDX1, PDYN, PF4V1, PGA5, PGBD5, PGC, PGLYRP3, PGLYRP4, PHKG1, PHYHIPL, PIMREG, PIWIL3, PIWIL4, PLA2G2F, PLA2G4A, PLAAT1, PLAGL1, PLCZ1, PLD5, PLK1, PMP2, PNLIPRP1, PNMA5, PNPLA1, PNPLA5, POPDC3, POU2AF2, POU3F3, POU3F4, POU4F1, PPARA, PPARGC1A, PPDPFL, PPP1R17, PPP1R1A, PRB1, PRB2, PRB4, PRDM13, PRDM14, PRKAG3, PRKCA, PRKCQ, PRM1, PROK2, PROKR2, PROX1, PRR27, PRR4, PRRG3, PRSS27, PRSS33, PRSS41, PRSS51, PSAPL1, PSORS1C2, PTCH1, PTCHD1, PTGFR, PTGS2, PTN, PTPRZ1, PTX3, QPCT, RAD51AP1, RAD54L, RAET1L, RAPSN, RASD2, RASGRF1, RAX, RBPJL, RCOR2, RDH12, REG1A, RELN, RGMA, RGR, RGS2, RGS6, RGS7BP, RHBDL2, RHCG, RHEX, RIMS3, RLBP1, RNASE10, RNASE7, RNF150, RP1L1, RPE65, RPL10L, RPRM, RPRML, RPTN, RRAGD, RSPO4, RTL1, RTP1, RTP3, RUMY1, RUMY2, RUMY3, RUMY4, RYR1, RYR3, S100A2, S100A8, S100A9, S100B, SAA2-SAA4, SAA4, SACK1D, SALL3, SBSN, SCGB3A2, SCHIP1, SCN5A, SCRG1, SCRT2, SCUBE3, SEC14L4, SELE, SEMG1, SEMG2, SEPTIN3, SERPINB10, SERPINB11, SERPINB2, SERPINB3, SERPINB4, SERPINB7, SFRP1, SGO1, SH2D2A, SH2D5, SH3GL2, SH3TC2, SHISA8, SHISAL1, SIRPA, SIX3, SKA1, SKA3, SLC12A1, SLC15A1, SLC18A3, SLC1A6, SLC22A31, SLC26A9, SLC2A12, SLC2A14, SLC2A6, SLC30A3, SLC35F2, SLC35F3, SLC6A11, SLC6A15, SLC6A17, SLC6A2, SLC7A14, SLC7A5, SLCO1A2, SLCO1B3, SLITRK2, SLURP1, SMC1B, SMIM10L2B, SMIM45, SMPX, SMR3A, SMR3B, SMTNL2, SMYD1, SNCAIP, SNX22, SOHLH1, SOSTDC1, SOX1, SOX11, SOX14, SP8, SPAAR, SPATA31F3, SPEG, SPHKAP, SPIB, SPIC, SPINK6, SPRR1B, SPRR2A, SPRR2D, SPRR2E, SPRR4, SPX, SRD5A2, SSX5, ST18, ST8SIA2, STAC2, STATH, STIL, STMN1, STOX2, STRA8, STX19, SV2B, SV2C, SYNM, SYNPR, TACR1, TAF7L, TAFA3, TAFA4, TAP1, TBC1D21, TBR1, TCEAL2, TCHHL1, TDRD12, TERT, TESC, TEX15, TEX55, TF, TFF2, TICRR, TINAGL1, TLX1, TLX3, TMEFF1, TMEM100, TMEM132E, TMEM158, TMEM171, TMEM213, TMEM35A, TMEM71, TMEM72, TMOD1, TMSB15A, TMSB15B, TNFRSF9, TNFSF13B, TNIP3, TPPP2, TPX2, TRIM10, TRIM15, TRIM2, TRIM29, TRIM43, TRIM50, TRIM67, TRIML2, TRIP13, TRPM6, TRPM8, TSGA10IP, TSHR, TTC24, TTK, TUBB3, TUBB4A, TUNAR, TYMS, UBD, UCMA, UGT1A10, UGT1A6, ULBP1, ULBP2, UNC80, UNC93A, UTS2, VAX1, VAX2, VCX2, VLDLR, VRTN, VXN, XAGE2, XAGE5, XIRP1, YBX3, ZAR1L, ZBED2, ZC3H12C, ZFP42, ZIC1, ZIC4, ZIC5, ZNF280A, ZNF560, ZNF679, ZNF695, ZNF723, ZP2, ZP4

Column: 12935_2019_884_MOESM2_ESM.docx-1-gene
Caption: were performed using DAVID to expound the biological functions of 755 DEGs (Additional file **2**)  Additional file 2: Table S2. Functional and pathway enrichment analysis of DEGs in TNBC. Table S3. Prognostic value of the 16 genes by univariate Cox regression. Table S4. Clinical pathological parameters of patients with TNBC
Genes (12): CACNA1S, CLDN6, COL9A1, COL9A3, DLX6, INA, IVL, PRB2, PRB4, SMCO1, SMR3B, TMEM252
